Paper: PMC5084645
Source: Rummagene, which extracts columns of genes from supplementary tables. Genes are given as human symbols even where the study used another organism, and not in the table's order.

Column: JCB_201602001.nxml--MAPKs_pathway
Caption: acquire a transcription profile with characteristic features of a hyporesponsive state. Tables 1 and **2**  Genes repressed by nuclear calcium signaling (i.e., up-regulated by CaMBP4) with a function in promoting anergyPSMA6PSMA1PSMC6PSMD12PSMD6PSMB2PSMC1PSMC4PSMA3Other functionsActn4CCRN4LHif1aS100aStx11
Genes (9): GZMA, GZMH, GZMK, IFI27, IRF8, KLRB1, MAP4K2, PTGER2, RASGRP3

Column: JCB_201602001.nxml--Transcription
Genes (11): ARHGAP4, EOMES, FOXO1, ICAM3, ITGAL, ITGB2, ITGB7, SMAD3, SMAD4, SMAD7, STAT2

Column: JCB_201602001.nxml--Inhibitors_of_MAPKs_pathway
Genes (13): BTG2, DUSP1, DUSP2, DUSP4, DUSP5, DUSP6, DUSP8, GADD45B, IER5, PFN1, PTPN22, PTPN6, PTPN7

Column: JCB_201602001.nxml--E3_ubiquitin_ligases
Genes (9): CBL, EGR1, EGR2, EGR3, IRF4, NFATC1, RNF19B, STAT4, STAT6

Column: JCB_201602001.nxml--Proteasome
Genes (10): NOCT, PSMA1, PSMA3, PSMA6, PSMB2, PSMC1, PSMC4, PSMC6, PSMD12, PSMD6
